Paper: PMC8813908
Source: Rummagene, which extracts columns of genes from supplementary tables. Genes are given as human symbols even where the study used another organism, and not in the table's order.

Column: 41598_2022_5494_MOESM1_ESM.docx-3-Human_CKD_Gene
Caption: GWAS analyses for CKD (N = 324) versus non-CKD (N = 503; Supplementary Table **S1**)  Supplementary Information
Genes (46): A1CF, ALMS1, AP5B1, BCAS1, BCAS3, CACNA1S, CASP9, CDK12, CERS2, CPS1, DAB2, DDX1, DPEP1, ETV5, GATM, IGFBP5, INHBC, INO80, KBTBD2, LRP2, MPPED2, NFATC1, NFKB1, PIP5K1B, PTPRO, RNF32, SHROOM3, SIPA1L3, SKIL, SLC22A2, SLC34A1, SLC47A1, SLC6A13, SLC7A9, STC1, SYPL2, TFDP2, TMEM60, TP53INP2, TSPAN9, UBE2Q2, UMOD, VEGFA, WDR37, WDR72, WNT7A
